Paper: PMC8617201
Source: Rummagene, which extracts columns of genes from supplementary tables. Genes are given as human symbols even where the study used another organism, and not in the table's order.

Column: 41467_2021_27091_MOESM8_ESM.xlsx-merge-Unnamed_1
Caption: roles in processes related to cell cycle, DNA repair, or chromosome stability (Supplementary Data **5**)  Dataset 5
Genes (72): ASPM, ATM, AURKA, B3GAT3, BRPF1, BTRC, BUB1B, CDK12, CDKN1A, CENPE, CEP290, CHD1, CHD4, COPS8, CTC1, CTNND1, DCLRE1C, DPH1, ERCC2, ERCC6L, EXO1, EYA1, FAN1, FANCB, FEN1, FIGN, FUS, GAS2L3, HUS1, JDP2, JUND, LIG1, LIG3, LIN9, MBD4, MCM9, MEIOB, MEIOC, MIF, MUS81, NEIL2, NIN, NUSAP1, PAXIP1, PHACTR4, POLE3, POLK, PRDX1, PRKDC, PRR19, RAE1, RAG1, RANBP1, RBBP8, RBM14, RCOR2, RIF1, RPA1, RPS6, SIN3B, SIRT1, SPTBN1, TDG, TELO2, TRIP13, UNG, VCPIP1, WAPL, WDFY3, WDR62, WEE1, ZCCHC8

Column: 41467_2021_27091_MOESM4_ESM.xlsx-C_1-Supplementary_Data_1_Genes_at_ends_of_significant_interactions_crossing_fusion_sites_SIAFS
Caption: anchor their two ends on two adjacently fused ancestral chromosomes, while only a few (**1**)  Dataset 1
Genes (296): A2M, A2ML1, ABCA13, ABCA9, ABCC4, ABCC9, ABCD4, ABCG1, ABHD12B, ABTB3, ACACA, ADA2, ADGB, AGBL3, AHI1, ALG11, ANKS1B, ANO4, APAF1, APOL3, APPL2, ARHGAP18, ARHGAP27, ARHGDIA, ARHGDIB, ARID4A, ARIH1, ATL1, ATXN10, BCAS3, BCLAF1, BICD1, BLTP3B, BMAL2, BMX, BPTF, BRWD1, BUD13, C17orf75, CC2D2A, CCDC91, CD9, CDPF1, CDYL, CEP128, CEP162, CFAP54, CHD4, CHD8, CITED2, CLEC2D, CLTC, COL18A1, COL6A2, CTBP2, CTC1, CTTNBP2, CUEDC1, CYB5R4, CYTH4, DACH1, DCXR, DDA1, DGKE, DHX40, DLG2, DMXL2, DNAH6, DPF3, EFCAB5, EFCAB6, EGF, EIF3D, EIF3J, ELAC2, ENPP3, EPB41L4A, EPM2A, EPX, ERMARD, ESRRB, EYA4, EZR, FAM20A, FAR2, FBXO30, FGD4, FLI1, FLT1, FLVCR2, FOXJ2, FOXN3, GALC, GAS2L3, GNPTAB, GOLM2, GPATCH2L, GRAMD4, GRIN2B, GRM3, GUCY2C, HCFC2, HEATR6, HEPH, HHAT, HMBOX1, HMGXB4, HMOX1, HNRNPK, HSP90B1, IFT27, IGF2R, IKBIP, IKZF3, IL22RA2, IPCEF1, IPO8, IRAG2, ITGB3, ITPR2, KATNA1, KCNH5, KCNK13, KDM5A, KIAA0930, KIF26B, KSR1, L3MBTL3, LAMC1, LARGE1, LMBR1, LMNTD1, LPCAT3, LRP11, LRR1, MAP2K4, MCM3AP, MCM5, MCUB, MDGA2, MED13, MED24, MFNG, MMD, MMGT1, MPC1, MRPL47, MTFMT, MYB, MYH9, MYO19, NCF4, NFXL1, NOX3, NPC2, NPM1, NRXN3, NUP43, NUP50, NUSAP1, OBI1, OR4F3, OVCH1, PACRG, PAK1, PARP6, PCMT1, PEX1, PEX5, PHF10, PI4K2B, PIAS1, PICALM, PIGL, PIK3C2G, PKDREJ, PKNOX1, PLCB2, PLG, PLGRKT, PLXNB2, POLR3B, PPIL4, PRCD, PRDM4, PRKCH, PTPRK, PUM3, PWP1, RAB32, RAB8B, RABEP1, RAC2, RAD51C, RAD52, RARA, RBM41, REC114, RECQL, REPS1, RFFL, RMDN2, RMND1, RNASET2, RNF213, RNF43, RPL22, RPS6KA2, RPS6KB1, RRP1, RTCB, RUNX1, RWDD2B, RYR3, SALL2, SCO1, SCPEP1, SCYL2, SEL1L, SEMA3D, SERAC1, SETDB2, SFT2D1, SGK1, SHPRH, SLC12A1, SLC12A6, SLC22A1, SLC22A2, SLC22A3, SLC22A9, SLC39A11, SLCO1C1, SLFN14, SMG8, SNW1, SORL1, SPATA18, SQOR, SSH2, STON2, STRAP, STX8, STXBP5, SUSD6, SYNE1, SYNRG, SYPL1, SYTL3, SYTL4, TAGAP, TCP1, TDG, TDP1, TDRD5, TEAD4, TEX14, THEMIS, TM7SF3, TMEM242, TMEM263, TNFRSF1A, TOM1, TRAPPC10, TRIM25, TRPV2, TSHR, TTC38, TTLL5, TTLL8, TXNRD1, U2SURP, UACA, UBA6, UBASH3B, UBR1, ULBP1, ULBP3, UNC13C, USP28, UST, VNN2, VWDE, VWF, WDR27, WDR64, WDR72, WTAP, YLPM1, ZC3H14, ZDHHC22, ZNF148, ZNF287, ZNF639, ZNF652, ZWILCH

Column: 41467_2021_27091_MOESM4_ESM.xlsx-C_2-Supplementary_Data_1_Genes_at_ends_of_significant_interactions_crossing_fusion_sites_SIAFS
Caption: anchor their two ends on two adjacently fused ancestral chromosomes, while only a few (**1**)  Dataset 1
Genes (96): AADACL3, ABCA13, ABCC4, ACOD1, AKAP11, ALG5, AOAH, APBA1, ATOSB, ATP11A, ATP8A2, CDC37L1, CDK8, CEP44, CKAP2, CLN5, COG3, CPAP, DCT, DIAPH3, DLD, DOCK8, ELF1, ERP44, FBXL3, FDFT1, FNDC3A, FREM1, FRY, GABBR2, GDA, GLRA3, GNAQ, HAUS6, HHAT, INTS6, INVS, ITM2B, LRRC63, MED4, MICU2, MPHOSPH8, MTHFD2L, MTMR6, MYCBP2, NANS, NDFIP2, NFXL1, NHLRC3, NPAP1, NR4A3, NT5C3A, OSTF1, PAN3, PAPPA2, PDS5B, PIGO, PIP5K1B, POLR1E, POMP, PROSER1, PSIP1, PSPC1, PUM3, RAB20, RB1, RECK, RNF38, RUBCNL, RUSC2, SKA3, SLC25A30, SPATA31A1, SPATA31D1, SUCLA2, SUGT1, SUPT20H, TBC1D2, TDRD3, TEK, TEX10, TM9SF2, TMEM8B, TOPORS, TRMO, TTC39B, TUBGCP3, USP12, VWA8, WBP4, XPO4, ZCCHC7, ZDHHC20, ZMYM2, ZMYM5, ZNF395

Column: 41467_2021_27091_MOESM6_ESM.xlsx-BM_GM_IM_REG-Unnamed_2
Caption: vaginalis with large fused chromosomes, as well in their common ancestor node (Supplementary Data **3**)  Dataset 3
Genes (199): ABCC11, ACADSB, ACIN1, AIF1L, AKAP1, ALDH9A1, ALKBH5, ALKBH7, ANKRD66, AP1S3, ARID1A, ARL15, ASPM, ATF6B, ATXN7, AURKA, BCAT2, BRD1, CACNA2D3, CACNG5, CCNB2, CDC25C, CDH22, CDK12, CEP126, CHST1, COG1, CPB1, CPT1B, CRABP2, CUX1, CYP2C18, DAAM2, DCTN5, DLX6, DMD, DROSHA, E2F7, ECI1, EEF1B2, EFNA3, EIF3G, EPHA8, ERMP1, ERN2, EXT2, FAAH, FAM117A, FANCB, FAT4, FBXO32, FFAR4, FGFRL1, FHIP2B, FLNA, FNBP4, FUT2, GABRA1, GAREM2, GEN1, GGT6, GGT7, GNA12, GPR31, GPR6, GPRIN3, GRM8, GRWD1, GSK3A, GTPBP4, HAP1, HCN2, HR, ID3, IFITM10, INKA2, ITGA8, ITPRIPL2, KCNC2, KLHL14, LDB2, LMF2, LRRN4, MAPK12, MBD4, MEAF6, MEDAG, MIB1, MMP16, MPHOSPH10, MSANTD3, MTERF4, MYH14, NAV1, NEK3, NFIB, NFIL3, NMT2, NOCT, NOSIP, NT5DC4, NXPE4, OGFOD1, OLIG3, OR10V1, OR2AE1, OR4C3, OR5AS1, OXTR, P2RY13, P4HB, PAF1, PANX2, PAOX, PARP8, PAXBP1, PDE4DIP, PER1, PES1, PGGT1B, PHF3, PIK3C3, PLS3, PLXNA2, PPP2R3C, PREP, PRKD1, PRUNE1, RAB5B, RAD50, RALB, RALGAPB, RCOR2, RHBDD2, RNF152, ROBO3, SAMD13, SBF1, SBNO2, SH3PXD2B, SHANK3, SIRT1, SLC10A5, SLC16A13, SLC1A3, SLC4A5, SLITRK6, SPTAN1, SPTLC2, SRPK2, SSH1, SULF1, SUSD5, SYT3, SYVN1, TAF10, TASOR, TBCCD1, TCF4, THOC5, TM9SF4, TMBIM6, TOGARAM1, TOMM70, TOR1AIP2, TP63, TRIM32, TRIM44, TSC22D1, TSSK6, TTC4, TTLL1, UNC80, VPS11, VPS72, WDR1, WDR11, WDR47, WDR48, WDR83, WIZ, WNK1, WWC1, XPO7, XRN1, ZBTB18, ZBTB49, ZBTB8A, ZC3H7B, ZFPM1, ZGRF1, ZKSCAN2, ZMYM3, ZNF263, ZNF292, ZNF318, ZNF507, ZRANB3, ZWILCH

Column: 41467_2021_27091_MOESM6_ESM.xlsx-BM_GM_IM_PSG-Unnamed_2
Caption: vaginalis with large fused chromosomes, as well in their common ancestor node (Supplementary Data **3**)  Dataset 3
Genes (26): ACAN, ANKRD66, DCC, FRMPD2, GDF9, GPRIN3, HTT, KCNK17, KPRP, LGALS3BP, LRRC32, MARS2, NADSYN1, NBEAL2, NT5DC4, NTN5, OR6C3, PGC, PPRC1, QRICH2, SPTB, SPTBN1, TENM2, TET2, TM9SF4, ZNF407

Column: 41467_2021_27091_MOESM6_ESM.xlsx-BM_REG-Unnamed_2
Caption: vaginalis with large fused chromosomes, as well in their common ancestor node (Supplementary Data **3**)  Dataset 3
Genes (476): A2M, AASDH, ABCF3, ABHD15, ACADSB, ACLY, ADAMTS17, ADCK1, ADCY8, ADRM1, AGK, AGPS, ALDH18A1, ALG8, ALKBH6, ALS2CL, AMPH, ANGEL1, ANHX, ANKFY1, ANO6, AP3B1, APOH, ARAP2, ARHGAP19, ARHGAP24, ARHGAP25, ARHGAP30, ARPC1B, ATIC, ATP13A1, ATP9A, ATPAF1, B3GAT3, B4GALT3, B9D2, BANP, BCOR, BDP1, BHMT, BRD10, BSN, BTBD19, BTN1A1, C1QL1, C1QTNF9, CABS1, CACNA1H, CACNB1, CADM2, CALHM1, CARD10, CARD14, CARHSP1, CC2D2B, CCDC107, CCDC22, CCSER1, CCT6B, CD207, CDC42BPA, CDC6, CDCA4, CDK5RAP1, CDKAL1, CDKN1A, CEBPZ, CELF3, CFAP221, CFAP298, CFAP45, CFAP46, CFAP58, CHAD, CHD1, CHD8, CHIT1, CHML, CHRDL2, CHRNB2, CHRNG, CKAP2, CLK2, CMYA5, CNKSR3, CNTLN, COL12A1, COL19A1, COL7A1, COMT, COPS8, CPEB3, CPLANE1, CPT2, CRACR2A, CREBRF, CROCC, CRYBG2, CSE1L, CSKMT, CTNND1, DBH, DBX1, DDX19B, DDX54, DENND1A, DENND4B, DHRS1, DIP2A, DKK1, DNAAF10, DNAI4, DNAJC12, DNM1L, DNPH1, DOP1B, DPM1, DRAXIN, DRC11, DUOXA2, DYNC2H1, EBF1, ECHDC3, EFNA5, EFS, EIF3E, ELP1, ENHO, ENPP4, EPHA10, EPN2, EREG, ESF1, ETFDH, EVC2, EXD1, EXO1, EXOC1, EXOSC4, EXOSC5, EYA2, FAM124B, FAM50A, FAM91A1, FAR1, FASN, FAT1, FBXL3, FBXO39, FGFR1OP2, FLII, FOXH1, FREM2, FRRS1L, FSTL1, GABRA4, GABRB2, GAPVD1, GBP5, GGT6, GHSR, GIT1, GJB7, GLP2R, GMCL1, GNAO1, GORASP1, GPAT3, GPR107, GPR157, GPR39, GPR83, GPSM1, GRIA4, GRID2IP, GRIK2, GTSF1L, HAS3, HEATR4, HECTD4, HEPACAM2, HIBCH, HMGB2, HMGCR, HMX2, HOOK2, HYI, IDI1, IDUA, IFI27L2, IGSF9, IKZF2, INCENP, INTS2, IQGAP3, IQSEC3, IRX6, ISLR2, ITPRIPL2, JCAD, KCNA5, KCNC4, KCNH2, KCNJ11, KCNT2, KDM6B, KDM7A, KHDRBS1, KIF12, KIF16B, KIF18B, KIF20A, KIF2C, KIF3B, KLB, KLHL13, KLHL4, KMT2A, KPNA3, KRT7, KXD1, KY, L3MBTL2, LEPR, LGI4, LHX2, LIG3, LIN9, LMBR1L, LMNB1, LRIG2, LTV1, MAMLD1, MANF, MAP3K14, MAP4K3, MARCHF3, MATN1, MB21D2, MC4R, MECOM, MEF2C, MEIOB, MEIS3, METAP1, MEX3B, MIEF1, MINDY1, MLX, MOCOS, MON2, MORC4, MSL2, MSX1, MTFMT, MTOR, MUS81, MXRA5, MYH11, MYO15A, MYO1A, N4BP2, N4BP2L2, NAGPA, NAPEPLD, NASP, NDC80, NETO2, NFE2L1, NGFR, NIF3L1, NIN, NOP16, NOP53, NRAP, NSA2, NUBPL, NUP210L, OLIG2, OPTC, OR10J5, OR10R2, OR2W3, OR52W1, OR6S1, OTOG, OTUD1, P2RY13, PAFAH1B3, PALM2AKAP2, PAN2, PAN3, PAXIP1, PCBP3, PCDH8, PCYT2, PDE10A, PDE12, PDGFRB, PDIA6, PDXDC1, PDZRN4, PEG10, PER1, PGLYRP2, PGM2, PIANP, PIAS2, PIH1D2, PISD, PITX2, PLA2G4E, PLAGL2, PLEKHH2, PLEKHM3, PLS3, PLXNA4, POLG2, PPAT, PPFIA3, PPID, PPM1A, PPM1D, PPM1N, PPP1R35, PPP6R2, PPP6R3, PREX2, PRLR, PRR11, PSRC1, PTH1R, PTK6, PTPRM, PTPRS, R3HDM1, RABGAP1, RAD51C, RAD51D, RAI2, RAPGEF2, RASAL2, RBM10, RBM23, RCAN2, RCL1, REEP3, RELCH, RELN, RET, REV1, RIMS3, RMDN3, RNF2, RNF39, RPGRIP1, RPS20, RPUSD2, RTL5, RTN1, RTP1, RXRG, SACK1G, SCARF1, SCHIP1, SCN2A, SCRN2, SDSL, SEC11A, SEC24D, SERPINI2, SERTM1, SFXN5, SGTB, SLC16A13, SLC17A6, SLC19A3, SLC1A4, SLC25A35, SLC28A2, SLC2A4, SLC33A2, SLC43A2, SLC6A20, SLC7A2, SLITRK4, SNRPB2, SNX11, SPAG16, SPATA21, SPCS2, SPECC1, SPEF2, SPINDOC, SPSB4, SPTLC2, ST6GALNAC3, ST8SIA2, STAR, STARD8, SUZ12, TAF5L, TAPBPL, TBC1D2, TBCE, TBL2, TEKT2, TERF1, TEX14, TIMM23, TIMM50, TINAGL1, TJAP1, TLE5, TMCO6, TMEM150A, TMEM183A, TMEM260, TMEM87A, TMEM8B, TOM1L1, TOP2A, TP53I3, TRIM44, TRIM59, TRIP13, TRPC1, TRUB1, TSPAN17, TSPAN7, TSR1, TTBK2, TTC17, TTLL5, TUBB2B, TUBE1, UBE2O, UBE2QL1, UMODL1, UNG, USH2A, USP40, USP53, USP8, VBP1, VLDLR, VPS13C, VPS35L, VPS8, VSIG10, VWA7, WDFY3, WDR47, WDR64, WDR81, WEE1, WNT1, WNT7A, XIRP1, YPEL4, ZBTB4, ZBTB8B, ZC2HC1C, ZFAND1, ZFAND4, ZFP37, ZFPM1, ZNF112, ZNF148, ZNF169, ZNF33B, ZNF45, ZNF507, ZNF518B, ZNRF4, ZW10

Column: 41467_2021_27091_MOESM6_ESM.xlsx-BM_PSG-Unnamed_2
Caption: vaginalis with large fused chromosomes, as well in their common ancestor node (Supplementary Data **3**)  Dataset 3
Genes (67): AEN, AFF4, ALS2CL, AMPH, ANKDD1A, ANKFY1, ANKK1, APOH, BCKDHA, CEP126, CEP290, CEP83, CHRDL2, COL7A1, CROCC, DBX1, DCC, DDX19B, DOC2B, DST, DUS3L, ENTPD2, FBF1, FLVCR2, FREM2, GRAMD1C, HARS1, HEMGN, HEPACAM2, HERC5, HTT, INTS2, ITGA2B, KIF3B, KNOP1, KPRP, LAMA1, MCM10, MPO, MTFMT, MTMR11, MYH15, MYO18B, N4BP2, NLRP1, OR10J5, PAXIP1, PPM1D, PRR11, PSRC1, RELCH, RP1, RXRG, SCARF1, SF3A1, SLC2A12, SPCS2, SPEN, SSH3, TBL2, TGM1, TTC17, TTN, TUBA1C, WIPF1, ZFAND1, ZWILCH

Column: 41467_2021_27091_MOESM6_ESM.xlsx-GM_REG-Unnamed_2
Caption: vaginalis with large fused chromosomes, as well in their common ancestor node (Supplementary Data **3**)  Dataset 3
Genes (543): AASDH, ACMSD, ACTL8, ADAM17, ADAMTSL1, ADCK2, ADCY8, ADGRF5, ADGRL3, ADH1C, AFG2A, AGBL3, AGPS, AJUBA, ALDH9A1, ALG6, ALKBH3, AMFR, ANKUB1, AOC3, AP1G2, AP5B1, APC2, APH1A, APOB, ARFGEF1, ARFGEF2, ARHGAP19, ARHGAP23, ARHGAP24, ARID1A, ARMC2, ARVCF, ASB18, ASH1L, ASTE1, ATAD2, ATF7, ATG3, ATM, ATP10B, ATP13A4, ATP1A2, ATP5PO, ATP6V1E1, ATXN2, BAZ1A, BCKDHB, BCO1, BEAN1, BMAL1, BRAF, BRPF1, BRWD1, BSND, BTBD7, BTRC, BUB1B, C6, CABLES1, CACNA1G, CAD, CADPS2, CBLB, CC2D2B, CCAR1, CCDC25, CCDC61, CCNYL1, CCSER1, CCT6A, CD163, CD2AP, CDK14, CELF5, CENPE, CEP43, CERS6, CHAF1A, CHL1, CHODL, CHSY1, CILP2, CLPTM1L, CLTA, COG4, COG8, COL14A1, COL27A1, COPS3, CORO1B, COX11, CPO, CREB3L3, CREBRF, CRHBP, CRYAB, CRYBG2, CYTH4, DAG1, DBNDD2, DCHS2, DCLRE1C, DCTN2, DDX21, DDX42, DDX49, DEAF1, DHX40, DLD, DLL3, DNAJC9, DOCK7, DOP1A, DPY19L3, DPYSL4, DUS1L, DVL2, DYM, DYNC1LI2, E2F2, EAF1, ECD, EEF2K, EFCAB14, EHMT1, EIF2B4, EIF3B, ELAVL2, ENPP2, EPB41, ERCC2, ESRP2, ESYT2, EXOC2, EXOC6B, EXOSC10, EYA1, EYA4, FAF1, FAM124A, FAM135A, FAM13A, FAM3B, FAN1, FBF1, FBP2, FBXL4, FBXO7, FEZF1, FIGN, FLRT3, FLYWCH1, FOCAD, FOXD3, FOXH1, FOXP1, FOXP3, FRMD5, FSTL5, FUS, GAL3ST4, GALM, GAPVD1, GAR1, GCLM, GDAP1, GGA1, GIPR, GLRA3, GMEB2, GNAT3, GOLM2, GPNMB, GPR83, GPRC6A, GRM7, H2AZ2, H2BC18, H3-3A, HAO2, HAS2, HDAC6, HDAC9, HDX, HECW2, HJV, HMCN1, HMCN2, HNRNPR, HPCAL1, HPS3, HS3ST5, HS3ST6, HSP90AA1, HSPA6, HSPB2, HTR1D, HUS1, IARS1, IFT56, IFT57, IMMP2L, INKA2, INTS9, ISL2, ISYNA1, ITGA9, ITGB4, ITIH5, IWS1, JAG1, KAT6B, KATNAL2, KBTBD7, KCNA10, KCNH2, KCNJ4, KCNQ4, KHDRBS3, KIAA0753, KIAA2013, KIF18B, KIF27, KIFAP3, KIRREL3, KMT2D, KPTN, KRT23, KRT28, KRT77, LAMA1, LDHB, LGSN, LHFPL3, LIG1, LIMCH1, LINGO3, LRFN5, LRP10, LRP6, LRRC15, LRRC34, LRRC58, MAK16, MAN2C1, MAP2K5, MAP3K9, MAP4K2, MAP4K4, MAZ, MCM9, MED16, MEIOB, MEIOC, METTL6, MICAL2, MIGA1, MINAR2, MINDY1, MINDY4B, MOV10, MR1, MROH8, MRPS16, MRPS5, MTMR10, MUC6, MVB12B, MVD, MYO16, MYO18A, MYOD1, N4BP1, NARS1, NAV1, NCAN, NCDN, NDST3, NDUFS1, NEBL, NEDD1, NEIL2, NEK11, NEK5, NEK9, NEUROG2, NFKB2, NGF, NHLRC2, NHS, NHSL3, NIPAL3, NKX6-3, NNT, NOC3L, NOL3, NOL8, NOP16, NOXA1, NPC1, NPHP3, NRG1, NT5C, NUDC, NYNRIN, OASL, OGFOD1, OLIG2, OPN1LW, OPRD1, OR10J1, OR12D3, OR1Q1, OR2AE1, OR5C1, OR5M3, OR6B1, OR6C3, OR6P1, OR6V1, OR9G9, OSBPL1A, OTOF, OTOP2, OTUD6B, PA2G4, PAN2, PAN3, PCDH18, PDCD11, PDCL3, PDE4DIP, PDHX, PDK2, PDLIM5, PDP1, PDZD9, PEPD, PER1, PEX1, PHACTR4, PHF14, PHF2, PHF6, PHF8, PHLPP2, PIGN, PIK3CA, PIKFYVE, PJA2, PKMYT1, PKP2, PLA2G3, PLA2G4B, PLCD4, PLCH1, PLEC, PLEKHM2, PLIN3, PLPPR3, PLPPR4, PLXNA2, PMS1, PNN, POLR3H, POP4, POP5, POU4F2, PPA1, PPFIBP2, PPM1B, PRKAB2, PRKDC, PRPF38B, PRR13, PRR16, PRR19, PRSS16, PRSS57, PTCH1, PTEN, PTPN1, PTPN14, PTPN18, PTPN9, PTPRM, PTPRN, PTX4, PUM1, QRFPR, QSER1, RAB33B, RAD23A, RAG1, RBBP6, RBL2, RBM14, RCN3, RELCH, RELT, RET, REV1, RFC4, RHBDL2, RHOBTB1, RIN1, RNPC3, ROCK2, RP1L1, RPA1, RPGRIP1L, RPH3A, RPL7A, RPS24, RTF2, RUNDC3B, SAFB2, SALL2, SASS6, SCRN3, SDHAF1, SEC24A, SEMA5B, SEMA6A, SEMA6C, SEPHS2, SEPTIN9, SGMS2, SH3GL2, SIN3B, SLC25A23, SLC2A3, SLC35E1, SLC38A11, SLC43A2, SLITRK6, SMARCAL1, SMG1, SMG6, SNX16, SPC24, SPSB1, SPTA1, SRCIN1, SRSF12, SSTR3, STARD3, STK11IP, STOML2, STUM, STX16, STXBP4, SUPT3H, SYNRG, SYVN1, TADA2A, TAF8, TARBP1, TBCCD1, TBCE, TCP1, TDG, TEKT1, TENM1, TET2, TIMM17A, TJAP1, TKTL2, TMEM102, TMEM145, TMEM185A, TMEM219, TMEM243, TMEM50B, TMEM54, TMEM62, TMEM67, TMX2, TNKS2, TOMT, TOP2A, TPBG, TPI1, TRA2A, TRABD, TRADD, TRAPPC5, TRIP12, TRMT11, TRPC7, TSNARE1, TSNAXIP1, TUBA8, TWF2, TWSG1, TYRP1, TYW5, UBA2, UBA5, UBALD1, UBE2C, UBE2J1, UGGT1, UMPS, URB1, USH1G, USP20, USP32, UTP20, UTP25, UXS1, VEPH1, VGF, VPS13B, WNK3, WNK4, WNT3, XPO4, YPEL5, ZAR1, ZAR1L, ZBTB2, ZBTB38, ZBTB44, ZBTB8B, ZCCHC8, ZFP3, ZFR2, ZMAT5, ZMIZ1, ZMYND8, ZNF174, ZNF189, ZNF280B, ZNF311, ZNF408, ZNF512B, ZNF592, ZNF594, ZNF710, ZSCAN2, ZWILCH

Column: 41467_2021_27091_MOESM6_ESM.xlsx-GM_PSG-Unnamed_2
Caption: vaginalis with large fused chromosomes, as well in their common ancestor node (Supplementary Data **3**)  Dataset 3
Genes (57): ACE2, AFG2A, AHNAK, ARHGAP33, ASB15, CCNT1, CEP295, CSPG5, CYP4A22, DLL3, EFCAB6, ERCC6L, ETV4, FLVCR2, GGA1, GOLM2, GPRC6A, HAAO, HTT, IFNLR1, KAT6B, LGSN, MACROD2, MAP4K4, MCM9, MYH15, NEUROG2, NFKB2, NUP88, OLFM2, OR2AE1, OTOF, PAMR1, PIK3CA, PPFIBP2, PTPN14, RBL2, SCAF11, SEPHS2, SLC12A7, SLC25A40, SMARCAL1, TEKT4, TGM1, TMEM67, TNRC6A, TRMT2B, TTC31, UBL4B, UNC13C, UTP23, VNN1, VWF, XIRP2, ZFP30, ZFYVE26, ZMYND8

Column: 41467_2021_27091_MOESM6_ESM.xlsx-IM_REG-Unnamed_2
Caption: vaginalis with large fused chromosomes, as well in their common ancestor node (Supplementary Data **3**)  Dataset 3
Genes (561): AACS, AASS, ABCG4, ABHD14B, ABHD17A, ABI1, ACLY, ACOX1, ACSF3, ACSM2B, ACTBL2, ADCY8, ADGRA3, ADGRB2, ADNP, ADSL, AGBL1, AHR, AKR1A1, ALG2, AMD1, ANKS1B, ANKZF1, AOC3, APBA1, ARHGAP22, ARHGAP24, ARHGEF15, ARHGEF3, ARHGEF37, ARID1B, ARL14, ARMCX5, ART1, ASAH2, ASB5, ATM, ATP6V1G2, AVPI1, AXIN2, BAAT, BAG1, BAK1, BARHL2, BCAT2, BECN1, BGN, BICDL2, BLOC1S1, BRINP2, BRINP3, BRSK2, BSND, BTBD10, C1QL1, C1QL2, CA5A, CAB39L, CACHD1, CACNA1S, CAND2, CAPN5, CAPRIN1, CASKIN1, CCAR1, CCDC183, CCDC191, CCHCR1, CD180, CD6, CDC37L1, CDH16, CDH8, CDK10, CDK20, CDK3, CEBPA, CELF5, CELSR3, CENPL, CEP135, CGGBP1, CHD1L, CHD4, CHID1, CHM, CHST1, CIB3, CKAP2L, CLPTM1, CLPTM1L, CNN1, CNP, CPNE4, CREBRF, CSDE1, CSNK1A1, CSNK1D, CSTF2, CTBP2, CTC1, CTPS2, CWC27, CWF19L1, CXCL8, CXCR5, CXCR6, CYB561D1, DCAF10, DCAF12, DCDC1, DCLK1, DDC, DDOST, DDX39B, DDX4, DHPS, DHX35, DIO2, DLAT, DMAC2, DMPK, DNAAF11, DNAJC11, DNM2, DNTTIP2, DPH1, DRD5, DSPP, DSTN, DVL3, DYNC1I2, DZIP3, EAPP, EDC3, EIF1, EIF4A1, EML6, ENDOG, ENG, EPN3, ERCC6L2, ETFDH, EXOC1, EXT2, FAAH, FAH, FAM167A, FAM3C, FASN, FAT4, FBN3, FBXL8, FBXO11, FDFT1, FEM1B, FEN1, FGFR1, FLYWCH1, FN3KRP, FOXG1, FOXH1, FREM3, FRY, FRYL, FTCD, FUOM, FXR2, FZD3, FZD5, FZD9, GABRB3, GABRR2, GAL3ST2, GAL3ST4, GAS2L3, GATA6, GBP5, GFOD2, GHSR, GJA4, GKAP1, GLB1L, GLIS2, GMPS, GNPDA1, GOLGA4, GPATCH8, GPBP1, GPR152, GPR4, GRM2, GSPT1, GTF2E1, GTSE1, GUCY2F, H2BC18, H3-5, HARS2, HDGFL3, HEATR5A, HHAT, HMBOX1, HMGXB3, HNRNPM, HOXB9, HPGD, HSF4, HSP90AB1, HYAL1, HYLS1, IBA57, IGSF9B, INTS6, IRF2BP1, ISL2, ISYNA1, ITGA2B, ITGB7, JADE1, JDP2, JPH3, JUND, KALRN, KCNB1, KCNH2, KCNJ16, KCNJ9, KCNQ1, KCNS2, KCNS3, KCTD1, KCTD2, KIAA2012, KIF1C, KIF2C, KIF3A, KLHL14, KLHL17, KLK4, KRT7, KRT75, KRT85, LAMB1, LGALSL, LGR4, LIMCH1, LRFN1, LRP10, LRP12, LRTM3, MAFA, MAML3, MAP3K21, MARCHF1, MARVELD3, MATN2, MBLAC2, MCF2L2, MCOLN3, MECOM, MED12L, MED31, MED4, MIF, MKNK2, MLX, MPI, MPPE1, MRPL42, MRRF, MRS2, MRTO4, MTERF2, MTHFD1L, MTHFD2L, MTTP, MVK, MYBBP1A, MYCBP2, MYH15, MYH9, MYO18A, MYO9A, NBEA, NDC80, NDUFS3, NEGR1, NEK9, NELFB, NELFE, NEURL4, NFASC, NFKBIB, NFKBIL1, NKX2-5, NLGN4X, NLK, NMNAT1, NOL6, NOTCH4, NOX3, NPPA, NR2F6, NRBP2, NRDE2, NSUN5, NT5DC4, NTF4, NUDT3, NUP107, NUP160, NUSAP1, OAF, OLFM3, OMP, OPTC, OR10R2, OR10V1, OR13H1, OR56A1, OR5B2, OR5D14, OR6K3, OR6S1, OR8B4, OR9G1, OSGIN1, OTUD3, OTUD6B, OTUD7A, OTUD7B, PABIR1, PABPC4, PAK4, PAK6, PANX1, PAQR4, PAX1, PBDC1, PCBP3, PCDH15, PCDH8, PCMT1, PDE3B, PDP2, PELO, PER3, PFKFB3, PGGT1B, PGM3, PHETA1, PHOX2A, PHRF1, PHYH, PIGF, PIGN, PIK3CD, PLEKHH2, PLXNA1, POFUT2, POLE, POLE3, POLI, POLK, POLR2G, POLR3D, POLR3K, POMK, PPL, PPP1R14A, PPP1R21, PPP2R3B, PPP6R2, PRC1, PRDM4, PRDX1, PRKAR1A, PRKD3, PRLHR, PRR14L, PSMA7, PSMC1, PTPN21, PTPN9, QRSL1, RAB32, RAD1, RAD50, RAD51C, RAE1, RANBP1, RASIP1, RASSF9, RBBP8, RBM14, RBM19, RCN3, RELCH, RET, RHBDF1, RHOV, RIF1, RIOK1, RIPK2, RIT1, RLBP1, RLN3, RNF25, ROS1, RPA4, RPL10A, RPL13, RPL15, RPL18A, RPL19, RPL23A, RPL26L1, RPLP0, RPLP1, RPS15, RPS2, RPS27A, RPS4X, RPS6, RPS8, RPUSD4, RTN4IP1, RTRAF, RXFP4, S100Z, S1PR5, SANBR, SCARB1, SCRIB, SCRT2, SDAD1, SDC3, SEC23IP, SEH1L, SEMA5A, SETD5, SH3KBP1, SH3RF1, SH3YL1, SIPA1L1, SKOR2, SLC10A7, SLC17A8, SLC18B1, SLC22A15, SLC22A5, SLC25A48, SLC33A2, SLC34A1, SLC38A2, SLC38A8, SLC39A3, SLC5A12, SLC66A2, SLFNL1, SMC4, SMIM19, SMIM7, SMTNL1, SNRPG, SNTB2, SNX27, SON, SPG7, SPINDOC, SPNS2, SSH2, STAT3, STK11IP, STMN1, STOML2, SUB1, SUGP2, SYAP1, SYNDIG1L, SYNE1, SYNE2, SYTL3, TAAR9, TAFA5, TALDO1, TAP1, TAS2R41, TC2N, TCF7L1, TECR, TELO2, TENM2, TENM3, TEPSIN, TESK1, TGFBR1, TGM7, THAP2, TIFAB, TINF2, TLR8, TLX2, TMED7, TMEM129, TMEM200B, TMF1, TMX3, TOP2A, TOPORS, TPT1, TRA2A, TRAPPC1, TRIM8, TRMT112, TRMT1L, TSC22D3, TTC14, TTC23L, TTC27, TTC3, TTC4, TTF2, TUBA1B, TUBB, TUBB2A, TUBB3, TXLNB, UACA, UBE2N, UBQLN4, UNC119, UNC93B1, UTP11, UTP4, VAMP3, VANGL1, VANGL2, VCPIP1, VGF, VMO1, WAPL, WASHC4, WDR13, WDR20, WDR33, WDR45, WDR62, WEE1, WIF1, XIRP2, XRN1, YBX1, ZBTB14, ZBTB17, ZCCHC3, ZNF148, ZNF383, ZNF697, ZNRF4

Column: 41467_2021_27091_MOESM6_ESM.xlsx-IM_PSG-Unnamed_2
Caption: vaginalis with large fused chromosomes, as well in their common ancestor node (Supplementary Data **3**)  Dataset 3
Genes (117): AACS, ABHD10, ADAMTSL1, ALS2CL, ANKK1, ASAH2, ATP6V1E1, BIVM, BOD1, C1QL1, CACNA1S, CARD9, CCNB3, CD300LF, CDCA4, CDK10, CELF5, CELSR1, CHM, CNGB1, COL24A1, CSPG5, DENND2C, DHX35, DNM2, DOC2B, ELF3, FGFR3, FLNA, FOXG1, FREM1, FREM3, GABRB3, GATA6, GJB7, HSPA12A, HTR5A, HTT, IRF2BP1, ISL2, ITGA7, KCNH2, KCTD8, KIAA2012, KIF1A, KIF24, KLK4, MAML3, MAP3K21, MCF2L2, MIF, MYH15, MYH7, NADSYN1, NCR3, NDC80, NEFM, NHERF2, NUDT3, OSGEPL1, PARVG, PAX1, PDZRN3, PHETA1, PHLPP1, PIAS3, PIGG, PLXNA1, POLR3K, POMK, PRKAR1A, PRX, PTCD1, PTPRB, RAB32, RAB40B, RAD1, RAPGEF5, RELCH, RNF183, RPAP3, RPS4X, SAAL1, SAC3D1, SEC24D, SIPA1L1, SIX5, SLAMF1, SLAMF7, SLC25A48, SLC6A11, SNTB2, SOX18, SPG7, SSH2, SSNA1, STAB1, STMN1, SYNE1, SYNJ2, TAPBPL, TENM3, TGM1, TNNI2, TRMT1L, TTC8, TUBB, TUBB3, UTP23, VPS9D1, WDR33, WDR97, WIPF1, ZBTB7C, ZFYVE19, ZNF335, ZNRF3

Column: 41467_2021_27091_MOESM10_ESM.xlsx-sheet1-Unnamed_4
Caption: have undergone compartment switch, χ2 test, p < 0.01 than other genomic regions (only 0.**7**)  Dataset 7
Genes (101): ACVR1, ADPGK, ALDH1A2, ANXA2, AQP9, ARHGDIB, ARHGEF4, ATP5MC3, ATP5PD, BMAL2, CCDC175, CCDC93, CCT5, CGNL1, CHRM5, CKAP4, DACT1, DAPL1, DDHD1, DDX18, DRD1, DTWD1, ELP2, EMC7, EMP1, EPB41L4A, EPB42, ERICH2, ERP27, ETNK1, FBXO15, FECH, FERMT2, FGF7, GAD1, GORASP2, GPR39, GSG1, HCN4, HS3ST3B1, HTATSF1, IFT70A, ISCA1, KCNA5, KCTD1, KIF5C, L3HYPDH, LARP6, LRFN2, MEP1B, MNS1, MOCOS, MSN, MYOCD, MYZAP, NEO1, NT5DC3, NUAK1, ONECUT2, OVCH1, PARP2, PARPBP, PDE11A, PDK1, PIRT, RAPGEF4, RASGRP1, RPS6, SFXN1, SHISA6, SIGLEC15, SLC12A1, SLC14A1, SLC24A5, SLC5A8, SMCO2, SMIM20, SP5, SPRED1, STAB2, STK38L, TAF4B, TBCA, TFCP2L1, THSD4, TIMM21, TLN2, TMEM100, TMEM260, TMEM62, TPX2, TRMT5, TSHZ1, TSLIG3B, TTC5, TXNL1, UACA, UTP20, ZBED3, ZBTB2, ZNF280D
